Paper: PMC11389505 (part 2 of 2)
Gene lists read by software from the paper's tables and supplementary files (Rummagene). Names were converted to human gene symbols, whatever the organism studied; row order is not kept.

Column: 12920_2024_2004_MOESM5_ESM.xlsx-Sheet_1-Unnamed_1
Genes (1460): NDUFAF1, MORC4, C1GALT1C1, LGR6, ECT2, ZMAT5, IGLL5, SRP9, CLSPN, PGGHG, CDCA8, UBXN8, EXTL3, CISD2, AFDN, SMIM10, SLFN12L, KIF2C, NCR1, CASP3, TREML1, NOL7, LAP3, CDC45, TNFSF13B, MYB, SEPTIN9, RRBP1, TRAPPC1, MRPS22, IL7R, ENPP5, SEMA4C, HAVCR2, GLDC, CEP126, PDCD1, CARD14, GCSAM, ZNF445, KCNN3, IFIT5, RCAN3, NSMCE2, RAD54L2, USP53, ADGRL1, SUN2, MAGEE1, CD1E, MBP, CHMP5, MNDA, LYPD3, IGF1R, FBXL17, CEBPD, LEO1, S100A10, CD244, UBE2D1, ZFYVE28, CLEC4E, ZNF395, ANP32E, NEXN, GTF2B, ZNF514, PLK4, NDUFS6, ZNF417, LY96, LY6E, MT1F, PPDPF, MMP8, NR4A1, ZBTB37, EEIG1, DYRK2, ATP8B2, ASF1B, PARPBP, TFPI, TICRR, FANCA, CRY2, RGS18, CENPS, PIK3IP1, BHLHA15, NCAPH, ICA1, SCNM1, LZTS3, AURKB, CSE1L, MRPL15, LTBP2, IFI16, C22orf23, CCR7, SMC4, TAGLN2, SLC25A42, ABLIM1, CYFIP2, SPATS2L, MT-ND4, ACSL1, ALG14, GNL3, SPC24, VRK1, ABCB6, ORC6, PRRT3, CHMP2A, PSMD8, TTN, VSIG4, SLC4A3, SPTSSA, SLC38A5, MYDGF, ATP5PD, CIRSR, DYNLRB1, SYNGR1, H2BC5, ZNF587, NUBP1, TIPE1, COL9A2, C3orf18, APBB1, NODAL, LILRA5, BTBD19, SNRPF, L1TD1, GTF2F2, NBPF1, SPATS2, ANXA2, CHAF1A, TEKTIP1, TRIM6, NBPF12, UQCR10, MT-ATP8, GPA33, NOL4L, IGSF6, RORC, IER2, MIEN1, TIFAB, MGA, PLXDC1, SLC26A8, SNTB2, NEURL1, LXN, SKA1, LSM3, GM2A, TUB, LARP7, DSC2, CELF1, PTMS, DGKE, FAM3C, LARP1B, PFKFB2, PRDM11, LAMTOR5, BLVRA, VSIG1, CRIP2, GDF11, NANS, OBSCN, SLC31A2, CENPH, TNIK, TCF7, SRM, EDAR, SDR42E1, PKD1, FRMPD3, CACNA1I, PLA2G4A, SLCO4A1, BTBD9, WDR86, ARK2C, UHRF1, ANXA3, CEP128, ANLN, SEC61G, OTOF, WDHD1, POLR2A, FAN1, TMEM70, GOLGA8N, EXD3, DEFA1B, DEPTOR, LSM6, TPM4, MAFK, SLC4A11, ZBTB44, GADD45B, UTRN, NELL2, PXDN, FKBP2, MATK, CRIPT, LRATD2, CLC, MYBL2, REXO2, CDC6, FAM53B, SOCS7, TIPIN, AZU1, CEP85L, HNRNPAB, EXOC6B, MT-CO1, ACOT7, FYCO1, NFATC2, POLR2J3, DDX11, DNASE1, KCNA3, SFMBT2, GMNN, TSSK3, S100A12, KLRB1, NR1D1, CDC20, HBEGF, MRPL23, NAMPT, TNRC6B, ESPL1, ZCCHC14, ZSWIM5, DSCC1, STIL, NRCAM, NBPF15, EPHB6, TASL, MT-ND4L, SH3YL1, OLIG1, DHRS3, RASGRP1, SH3BGRL3, ZNF135, NOP10, TMEM167A, PODN, CCDC141, ASH1L, COX6C, VENTX, BNC2, CCNE2, AAK1, GAS6, CROCC, MUC1, NPAS2, PIMREG, EMC6, NKD1, DNAJC15, BRCA2, EIF5B, SPEG, SF3B6, RNF125, SEZ6L, S100A11, CMTM5, SKA2, TRMT10C, SPEF2, RIDA, MID2, ACTB, CD247, ISG20, HSP90B1, KCNJ15, SAMSN1, CPT1A, RGP1, CDK2AP2, IFI44, FOLR3, EXOSC1, E2F8, IDH1, CPAMD8, RGS12, N4BP3, ADAMTS2, ZNF607, FOXM1, HBG2, SARNP, UBE2T, TESPA1, KIF5C, ZNF846, INPP4B, NR4A2, AKAP11, SAPCD2, GTF2A2, CCNF, GNG10, SMIM35, YWHAH, GIMAP7, BIRC5, ERCC6, PDIA4, ATF3, NCAPG, IMPA2, MPRIP, ETV7, MXRA8, SYNE1, CREG1, TNK1, PIK3R1, PRRC2B, ARL3, SSBP1, CD59, DNAJC27, HIPK2, C13orf46, HELB, CIBAR1, KCTD14, RRM1, PKMYT1, NEFH, ARPC1A, EIF5AL1, ZNF831, SDC1, SPC25, MTFR2, ZCCHC10, MYO9A, NDRG2, P2RY13, PDGFRB, TIMM10, METTL5, IQGAP3, C5orf63, CDCA3, COMMD3, GPR75, GNL2, H2BC9, FN1, FCER1G, MZB1, GARIN4, ZC3H12D, YAE1, FAR2, DERL3, PROCR, MRPL12, HEG1, MRPL17, PLIN4, RSAD2, GCA, CEP68, KNL1, PLAAT2, SOD1, MS4A4A, TGFBR3, FBXO6, SLC4A4, HJURP, BHLHE40, PGAM1, CCDC124, WASF1, CUBN, BLM, ARL4C, PARP2, ERCC6L, HIRIP3, ADAM9, MYLIP, SIGLEC1, MIGA1, IKZF2, EPSTI1, CCDC85C, STK3, ZYG11B, IL1R2, RAP1GAP2, B9D1, TCN1, TCF20, ZNG1F, PCLAF, CAMK1D, CARD16, AZIN2, PLS3, TMSB10, GARRE1, RECQL4, TUBB, CDK2AP1, CIP2A, TNRC6C, LDLRAD4, S100B, KCNH2, PHLPP2, RAG1, FSAF1, ABL2, ZDBF2, CPSF3, SPDYE2B, ZZEF1, CENPM, JSRP1, CYSTM1, DUSP2, CBR1, ST3GAL1, PSMA4, CCNA2, COL6A1, CDC50B, CD55, EME1, RETN, LDLRAP1, ALYREF, PMAIP1, ANGEL1, ANKS6, SECTM1, SSB, LMTK3, HMBOX1, DCHS1, MSRB3, LSM1, KCNJ2, H1-2, PYCR1, ZNF551, MFHAS1, MEA1, RWDD4, RNF181, TNFAIP6, CNKSR1, ADCY9, CDKN2A, ZCCHC9, JADE2, IFFO2, MRPS18C, TEDC2, ZNF446, IFIT3, PPIG, LRP6, FAM20A, GRB10, EPHX2, CENPA, IKBIP, JUNB, SGSM1, TSHR, ANXA5, HERC1, MRPL36, LEF1, NDUFA7, FBXO32, IL2RB, SNCA, PRC1, GK, KIF23, VAMP5, SERPING1, LSM2, WARS1, UBE2C, LPP, ZKSCAN8, PGPEP1, TP53INP2, SNTA1, PLK2, GTSE1, TIPE2, C15orf62, ASPM, MTHFD1L, RAPGEF6, XYLT1, CD1C, MT1E, TOP2A, STARD9, ARG1, WHRN, HBG1, ZBTB10, FAM111B, CRACR2A, BUB1, FARSA, PGLYRP1, PLCL1, RAN, MAFF, HBB, JUN, IBA57, CNTNAP1, PCYT1B, KNSTRN, TGFBR1, HAUS4, CISD1, PDGFD, ZCCHC18, LDHA, CTSF, PSMC2, DNAH1, CLU, NDUFB10, EPHA4, PRKCZ, SUCLA2, EAF2, FRG1, BOLA2B, UBE2L6, C5orf58, PLAG1, MCM4, PPM1L, BEX2, RNASE2, CEACAM1, MYOM1, TMEM272, DEFA1, SCAI, ADAMTS10, DBN1, STAC3, DYNC2H1, AXIN2, HMMR, KREMEN1, IFNGR2, KIF11, PHC3, SOX13, SKA3, MALSU1, DOCK3, DUSP1, CEP57L1, TMEM116, PLXNA4, INTS13, MACF1, PBK, RUMY3, ECHDC2, MRPL57, ELANE, AS3MT, RAB11FIP5, LAMTOR3, DEFA4, ELAPOR1, ROMO1, BRIX1, DERA, KIFC1, ARVCF, ATP5PF, ESCO2, MCM10, FPR1, MGST1, MOAP1, RPL26L1, MRPL3, TNFRSF17, PPIB, KDELR2, GLRX, KRABD3, CCDC34, RBBP8, KIR3DL1, XRCC4, DNAJC25-GNG10, BCAT1, CCNB2, ALS2CL, CHAC2, MTARC1, ZBTB20, SIL1, IQCN, AKR1C3, IFIT1, COL6A2, CCDC88C, BCL2, KIF21B, DIP2C, GINS1, ZNF699, KCNC4, FBLN2, DDIT4, DYSF, MX1, CCL3L1, POLQ, LGALS3, ANKRD36C, PSMB6, GNG5, SLC46A1, XBP1, AGAP1, CCR2, HSPA6, SLC26A11, CHD6, COPE, DGKK, PHLDB3, STMN3, PCTP, PER1, HSPA1B, GBP1, CD177, CENPN, PSMA6, CYP19A1, LYAR, DBF4, C19orf53, HROB, RUMY1, PCNA, CIITA, RASD1, C2, ANKH, PSME2, CAPN5, MCM5, DNAJB11, HSDL2, TCN2, FANCI, KIF15, ABI2, ADAMTS1, ZBTB32, ARL10, PLXNA1, LRRN3, LLGL2, PXMP2, ATP8A1, CDKN3, HIGD1A, ADAM22, ATP5ME, CD4, CXCR4, RFTN1, SSR4, SYNE2, TXK, VMAC, SYNE3, ACACB, SPAG5, H4C8, DBI, RHOB, IER5L, NEK2, LY9, MMP9, CLCF1, TENM1, MANF, BCAS2, GGT7, BACH2, PLBD1, GBP2, TMT1B, CYP4F22, PLEKHA1, KNTC1, COLQ, RBX1, GSTM3, PTPN13, MCM3, MAP3K9, GCNT4, TK1, CXCR6, SNAI1, ZNF827, BPI, WDR62, RANBP1, INPP4A, ATAD2, ALPL, RORA, TRAIP, AQP9, MPIG6B, NDUFB3, SLC7A6, MAN1C1, TMC8, UTP11, PRKCH, SNPH, ATP5MF, NLRC4, KLRC4-KLRK1, SAP30, GGH, UCHL1, CDC42BPG, SORBS3, KIAA1586, E2F2, CEACAM8, AMER1, NDUFA12, NTNG2, DCPH1, ETS1, KPNA2, MYBL1, BCKDHB, ACVR1C, E2F1, LCN2, SRP14, UBE2S, NDUFAF2, MPO, CIMIP2A, DNTTIP1, UBE2V2, BIVM-ERCC5, RASA4B, NR3C2, SEC11C, PAFAH2, CD70, TTC39B, AJM1, RFC3, CEACAM4, MYL6B, IFI27, MRPL51, NPTX1, GPR153, OAS1, CENPW, HMGB3, ATP5IF1, COX8A, MANEA, DEFA3, IFI35, PDCD5, C1QB, MORN3, ASGR2, ALX3, BLOC1S1, NUSAP1, CD83, POLD3, GPRASP1, CCR5, PIP4P2, RTL10, PDZD4, TTK, ALDOA, AIF1, AK5, QPCT, ATM, NUDT1, MYL9, H1-0, IRF9, MTHFR, SMOX, HPF1, CFAP54, MSRB1, ANXA1, MT-ND2, ZFP36L2, ZNF589, TRAPPC5, PTGS2, C11orf98, PRAG1, LGALS1, SPDL1, CIMAP1B, ETFDH, DUSP8, DDIAS, MTSS2, CARNS1, S100A8, ZNF785, CRELD2, DEPDC1, PDK4, RBM47, GTF3C6, PRR33, TOP1, LAMTOR2, UVSSA, TMEM144, PLEKHG3, KIF18A, LRFN3, DPY30, FBXO5, UFD1, SGO2, ZWINT, ZNF850, PHGDH, TNFSF10, LCN10, COX7B, H2AC6, MAL, NASP, ZNF790, VPS13D, CCDC167, NRIP2, NBPF3, PATJ, ASIC3, SPIN3, OTUD7A, CYTH1, CACNA2D2, SPRED1, SNRNP25, PFN1, CAMP, PGD, TBCA, ZNF484, PFDN2, SMAD7, COA6, C7orf25, TLE2, SPOCK2, MASP2, DDX1, MRPL35, ZBED11, CXCR3, ARHGEF18, PTTG1, PPP1R16B, RAD51, STAP2, NET1, ELL2, ADGRG1, BRCA1, PCNX2, SLC6A4, TXNDC5, ANKRD22, PTCH1, CCNE1, MRPS14, GRAPL, TXNDC11, RNF144A, NCR3LG1, CHI3L1, TIMP1, PSMB5, C18orf54, LRRCC1, ZNF550, CCR1, HCFC1R1, TRERF1, DIAPH3, SLC39A8, MT-ND3, RACGAP1, CDK1, LAG3, CELSR2, NAA20, PSMD14, SLITRK4, CD160, TMEM8B, DYNC2I2, DIP2A, CTC1, CLN8, TFDP2, FOSB, SBK1, CEP55, CD40LG, PFKP, SCCPDH, HECA, FCGR3B, MGAT4A, JMJD7-PLA2G4B, PATZ1, TANC2, NMUR1, FAM131A, PAIP2B, KIF20A, SLC41A1, COPS3, PLAC8, NMT2, XRCC2, FAM43A, DCTN6, PTRH2, BCL9L, GRIP1, EXO1, HERC5, GRIN2C, RASA4, RPF2, ZBTB25, NDUFV2, ADGRG3, LMAN2, PRKCA, FMNL3, NEO1, DLG5, H3C10, CES1, IGIP, SGO1, YWHAE, APOBEC3B, CKS1B, SPAG4, IER5, SERINC5, TIMM23, IFIT2, MT-CO2, GOLGA7B, KLHDC7B, RUNX3, EGFL7, CDKN1C, B3GAT1, PDIA5, ERBB2, NOG, MT1X, PPP2R2B, ZNF780B, RTP4, LCNL1, PAG1, CMKLR1, CHEK1, FCGBP, ORM1, TFG, ATP1A3, PLCXD2, PITPNM2, JMY, LASP1NB, PARP9, CDA, TALDO1, HIVEP2, FAS, BAIAP2, SEMA6B, TONSL, STMN1, ACVR2B, H2AC14, GFOD1, MAPK13, BMAL2, KRTCAP2, RTL6, CBL, RNASE1, BANF1, CEP19, IFITM3, SCML4, FCGR1A, KLF13, KIF14, CD69, SIK1, INO80D, DNMT3A, NDC80, UBXN7, F5, TUBA1B, TRIM21, RAD51AP1, SIGLEC6, STX11, PPP1R12B, CDK20, MRPL47, SPON1, SNF8, PLK1, HIF1AN, OST4, TRABD2A, LIN7A, HMGN2, SORL1, PRSS23, TYMP, TVP23A, ARRDC5, TXN, HAT1, GPM6B, USP18, HBD, SMS, SEMA4F, SLBP, TNFAIP3, CIT, AMOT, PYCARD, CDT1, RUMY2, CLTA, NAP1L3, CABP4, SLPI, SIDT1, ST8SIA6, TRAF1, THOC7, NETO2, CENPE, BCL3, KLRD1, BCL9, DHFR, CDHR5, SLC30A4, PRDX4, OLFM4, CAMK4, THRA, IGFBP2, ITGA1, CCNB1, ERCC5, SMCO4, AEBP1, ABRACL, EPHA1, SMG1, EIF2S2, EPPK1, UCHL3, PLEKHB1, IRF7, SERPINB1, MLLT6, WASHC3, AK4, GSTZ1, SUB1, SFRP5, BCL2A1, PDSS1, TCAF2, DUOX1, TYMS, CHD2, MT-CYB, GRAP, BBX, AURKA, HSPA1A, ZBTB4, ZBTB40, ZDHHC12, S100A9, PNPLA7, CDK5R1, LAMC1, SLC14A1, PTGDR, MCEMP1, ITPKB, H6PD, SH3D19, ZNF8, IGF1, EEF1AKMT1, VAMP2, IFI44L, NPTXR, ISG15, NEU3, MAD2L1, RNASE3, ALAS2, NEFL, ZNF329, MRPL16, CACNA1C, UBE2J1, TSPAN32, JCHAIN, HBA2, APBA2, SLC1A3, CACNA2D3, ZNF365, TIMD4, GZMB, GAPDH, CKAP2L, HMGB2, JAKMIP2, CLEC1B, TTC28, PLP2, KIF18B, GOLGA8O, MRPL22, BCL11B, NSG1, FBXL20, GOLIM4, TNNT1, PSMB3, TROAP, ZNF703, COA4, EBF4, FEN1, ERLEC1, CXCR2, FOXK1, HPSE, ZNF81, PPM1N, DNAAF9, AP1S1, SPDYE2, PAQR4, RPS6KA2, RAD51C, CMPK2, ANAPC15, H2AC11, PLSCR1, PRDX3, LMNB1, MYOM2, FABP5, GIMAP4, CENPF, APOL4, LHX4, ZNF382, KNDC1, SHCBP1, ZNRD2, TDRD9, MTHFD2, RPS27L, AUNIP, MRPL40, PRRG4, RUMY4, AHDC1, TBC1D4, CREB3L3, B4GALT2, DENND11, BUD31, FCER1A, HAUS8, CXCL10, COX5A, VIPR1, NCF4, NT5DC2, NCAM1, KRABD2, ESR1, CHPF, SARM1, MASTL, ETFA, HBA1, DLGAP5, ISOC2, NUF2, BATF2, TRIM73, SHANK1, NDUFC1, IL1B, TCF19, ADAMTS4, SEM1, RAB15, NIPAL3, DOCK9, COX7A2, POLE2, SEC61B, ITGA7, NANP, ITK, RAB32, DGAT2, KLF12, IFI6, NME1, DNAJB1, TCEA3, H4C9, ANXA4, KIF20B, MOCS3, FPR2, CDCA2, ITM2C, ATXN1L, MDM4, CBX7, CEP152, DLEC1, KLHL3, LETM2, ZGRF1, PSMC1, L3MBTL1, COX6A1, MFAP1, SPTBN5, LENG1, NT5E, MS4A3, MT-ATP6, TNF, TMEM11, GINS2, NFE2, DSTYK, FH, DTL, ZNF891, ZNF853, RMI1, KCNE1, TMEM63A, CD6, B3GNT7, ATP5F1C, TMEM229B, LTBP3, SLC6A16, TIMM8B, HES1, ZNF662, MBOAT4, PLCE1, ZNF783, MSRB2, CARD6, ZNF599, MND1, GADD45GIP1, CDCA5, GPT2, GAL3ST4, POC1A, LRG1, ACAA2, KLRG1, MT-CO3, PSMC3IP, ZBTB16, GYG1, IFITM2, SFR1, CLEC4D, ABHD5, APOBEC3A, WARS2, MKI67, TRPV4, TJP3, ZNF862, PAICS, PBDC1, SLC7A5, CDH23, AMIGO1, BUB1B, TLDC2, SIN3B, EMC2, MT-ND1, HEXIM1, DNAJB13, CXCL8, MGAT5, ZNF830, TUBA1C, KCTD7, ERN1, LGALS3BP, C4orf46, MRPS15, SKI, RRM2, OSBPL5, SNRPC, MRPL39, TSSK4, SH2D1B, SDF2L1, SYNGAP1, ERI1, ZNF469, SRGN, CYB561D1, HPCAL4, COX17, CSTA, TUBG1, SNED1, TSPAN18, SNRPD1, GIPC1, NMI, GPR174, RPA3, MRPL19, PAQR7, FAM153A, CWC15, ATP5MG, CENPU, C18orf21, GLT1D1, PLD4, SELENOS, IL1RN, LTF, SERPINB10, MAST4, PSMA3, MLLT11, SSR3, MT2A, SNRNP27, ATP2B4, FCRL6, CCDC136, KLRC4, CRISP3

Column: 12920_2024_2004_MOESM6_ESM.xlsx-sheet1-Supplementary_Table_S6_38_genes_exhibited_consistent_expression_changes_across_all_phases_OP_oliguric_phase_DP_diuretic_phase_CP_convalescent_phase
Genes (35): NR4A1, RNASE2, HSPA1A, IFI27, H2BC6, RPL32, CDRT4, BCL2A1, LAMB2, DHRS9, RPL36A, RPL35, MZB1, FCRL6, H2BC7, H3C1, DUSP8, LRRN2, BPI, H1-4, RPL26, HSPA1B, H3C14, CD83, H4C5, GARIN4, H3C15, LOXHD1, H2AC4, DNAJB1, HNRNPA1L3, H2BC8, RGL3, EEF1B2, CHLSN

Column: 12920_2024_2004_MOESM6_ESM.xlsx-sheet1-Unnamed_1
Genes (33): RPL26, DUSP8, LRRN2, H3C14, H3C15, RGL3, H1-4, DNAJB1, LOXHD1, GARIN4, NR4A1, CDRT4, BPI, MZB1, RPL36A, CHLSN, HSPA1B, F8A2, RNASE2, LAMB2, HNRNPA1L3, CD83, BCL2A1, DHRS9, H4C5, H3C1, RPL35, FCRL6, H2AC4, RPL32, IFI27, HSPA1A, EEF1B2
